Gene lists read by software from the paper's tables and supplementary files (Rummagene). Names were converted to human gene symbols, whatever the organism studied; row order is not kept.

Genes (6): ADORA2A, BMAL2, AANAT, CHRNB2, BMAL1, ADA
Column: aging-13-203733-s002.xls-genesets-Unnamed_2
Caption: rhythm-related genes were retrieved from the Molecular Signatures Database (MSigDB, https://www.gsea-msigdb.org/gsea/msigdb/), as displayed in **Supplementary Table 1**

Genes (11): ATR, CLOCK, ADORA1, ADCY1, AZIN1, BMAL2, CRH, BHLHE40, BMAL1, ATOH7, ADA
Column: aging-13-203733-s002.xls-genesets-Unnamed_3
Caption: rhythm-related genes were retrieved from the Molecular Signatures Database (MSigDB, https://www.gsea-msigdb.org/gsea/msigdb/), as displayed in **Supplementary Table 1**

Genes (13): ADCY1, BHLHE40, GHRH, AVP, BMAL2, CRY1, CIPC, BTG1, ADORA2A, BHLHE41, ADORA1, ATF2, BTBD9
Column: aging-13-203733-s002.xls-genesets-Unnamed_4
Caption: rhythm-related genes were retrieved from the Molecular Signatures Database (MSigDB, https://www.gsea-msigdb.org/gsea/msigdb/), as displayed in **Supplementary Table 1**

Genes (14): CBX3, GHRL, ADRB1, CRY2, BHLHE40, CRH, ADORA2A, ADIPOQ, AVP, CLOCK, BTRC, CHEK1, CRTC1, GHRHR
Column: aging-13-203733-s002.xls-genesets-Unnamed_5
Caption: rhythm-related genes were retrieved from the Molecular Signatures Database (MSigDB, https://www.gsea-msigdb.org/gsea/msigdb/), as displayed in **Supplementary Table 1**

Genes (13): GHRL, CEBPB, ADRB1, CRH, CRY1, ADORA1, CHRNB2, BHLHE40, BTBD9, BHLHE41, CLOCK, CSNK1E, SRD5A1
Column: aging-13-203733-s002.xls-genesets-Unnamed_6
Caption: rhythm-related genes were retrieved from the Molecular Signatures Database (MSigDB, https://www.gsea-msigdb.org/gsea/msigdb/), as displayed in **Supplementary Table 1**

Genes (13): FBXW11, CRY1, MTNR1B, CRY2, BMAL1, CLDN5, PER1, BHLHE41, CHRNB2, STAR, CRH, CARM1, ADORA2A
Column: aging-13-203733-s002.xls-genesets-Unnamed_7
Caption: rhythm-related genes were retrieved from the Molecular Signatures Database (MSigDB, https://www.gsea-msigdb.org/gsea/msigdb/), as displayed in **Supplementary Table 1**

Genes (14): CLOCK, CRY2, BMAL2, CSNK1D, FBXL12, AZIN1, NPY2R, BTRC, CRH, CHD9, CSF2, AGRP, DRD2, GHRH
Column: aging-13-203733-s002.xls-genesets-Unnamed_8
Caption: rhythm-related genes were retrieved from the Molecular Signatures Database (MSigDB, https://www.gsea-msigdb.org/gsea/msigdb/), as displayed in **Supplementary Table 1**

Genes (12): DRD2, GHRL, FBXL17, ATG7, CSF2, CRY1, GHRHR, CSNK1E, BTG1, CARM1, AHCY, CLOCK
Column: aging-13-203733-s002.xls-genesets-Unnamed_9
Caption: rhythm-related genes were retrieved from the Molecular Signatures Database (MSigDB, https://www.gsea-msigdb.org/gsea/msigdb/), as displayed in **Supplementary Table 1**

Genes (11): CHD9, AHR, NPAS2, DRD2, CBX3, CRY2, ATOH7, GHRL, PASD1, DRD3, CREBBP
Column: aging-13-203733-s002.xls-genesets-Unnamed_10
Caption: rhythm-related genes were retrieved from the Molecular Signatures Database (MSigDB, https://www.gsea-msigdb.org/gsea/msigdb/), as displayed in **Supplementary Table 1**

Genes (13): FBXL22, BHLHE40, CLOCK, DBP, ARNT, NR1D1, DRD3, PER2, DAZAP2, NONO, GHRH, MTNR1B, CEBPB
Column: aging-13-203733-s002.xls-genesets-Unnamed_11
Caption: rhythm-related genes were retrieved from the Molecular Signatures Database (MSigDB, https://www.gsea-msigdb.org/gsea/msigdb/), as displayed in **Supplementary Table 1**

Genes (13): ARNT2, GHRHR, CLDN5, PER1, NKX2-1, NPAS2, F7, CPT1A, GHRH, FBXL3, BTRC, PIWIL2, DNAJA1
Column: aging-13-203733-s002.xls-genesets-Unnamed_12
Caption: rhythm-related genes were retrieved from the Molecular Signatures Database (MSigDB, https://www.gsea-msigdb.org/gsea/msigdb/), as displayed in **Supplementary Table 1**

Genes (13): GHRL, NLGN1, HELZ2, SFPQ, NR1D1, GHRHR, PER2, CCAR2, FBXL6, EIF4G2, BMAL1, CREB1, DAZAP2
Column: aging-13-203733-s002.xls-genesets-Unnamed_13
Caption: rhythm-related genes were retrieved from the Molecular Signatures Database (MSigDB, https://www.gsea-msigdb.org/gsea/msigdb/), as displayed in **Supplementary Table 1**

Genes (13): PER3, PER1, CREBBP, NPS, KLF15, HCRTR2, FBXL8, DNAJA1, SIN3A, BMAL2, ERC2, GHRL, CDK1
Column: aging-13-203733-s002.xls-genesets-Unnamed_14
Caption: rhythm-related genes were retrieved from the Molecular Signatures Database (MSigDB, https://www.gsea-msigdb.org/gsea/msigdb/), as displayed in **Supplementary Table 1**

Genes (11): SUV39H1, CREM, MTNR1B, GNA11, MED1, NPY2R, ATF4, ETV6, PER2, EIF4G2, CHRNB2
Column: aging-13-203733-s002.xls-genesets-Unnamed_15
Caption: rhythm-related genes were retrieved from the Molecular Signatures Database (MSigDB, https://www.gsea-msigdb.org/gsea/msigdb/), as displayed in **Supplementary Table 1**

Genes (12): CRTC1, NMU, NAMPT, CIPC, TIMELESS, NLGN1, ERC2, ATF5, G0S2, RORA, SUV39H2, GNAQ
Column: aging-13-203733-s002.xls-genesets-Unnamed_16
Caption: rhythm-related genes were retrieved from the Molecular Signatures Database (MSigDB, https://www.gsea-msigdb.org/gsea/msigdb/), as displayed in **Supplementary Table 1**

Genes (11): NCOA1, ATOH7, ID2, ETV6, CRTC2, CLOCK, WDR5, NMU, NPY2R, GFRA1, RORC
Column: aging-13-203733-s002.xls-genesets-Unnamed_17
Caption: rhythm-related genes were retrieved from the Molecular Signatures Database (MSigDB, https://www.gsea-msigdb.org/gsea/msigdb/), as displayed in **Supplementary Table 1**

Genes (10): PER3, G0S2, GSTM3, AVP, THRAP3, CREB1, NPS, MTA1, NCOA2, CRTC3
Column: aging-13-203733-s002.xls-genesets-Unnamed_18
Caption: rhythm-related genes were retrieved from the Molecular Signatures Database (MSigDB, https://www.gsea-msigdb.org/gsea/msigdb/), as displayed in **Supplementary Table 1**

Genes (9): PTGDS, NCOA6, NR2F6, GFRA1, CRY1, CREM, GSTP1, BHLHE40, NPY2R
Column: aging-13-203733-s002.xls-genesets-Unnamed_19
Caption: rhythm-related genes were retrieved from the Molecular Signatures Database (MSigDB, https://www.gsea-msigdb.org/gsea/msigdb/), as displayed in **Supplementary Table 1**

Genes (9): OPN5, BHLHE41, H2BC15, NR1D1, SRD5A1, CRH, GSTM3, NOCT, CRY2
Column: aging-13-203733-s002.xls-genesets-Unnamed_20
Caption: rhythm-related genes were retrieved from the Molecular Signatures Database (MSigDB, https://www.gsea-msigdb.org/gsea/msigdb/), as displayed in **Supplementary Table 1**

Genes (9): BTBD9, STAR, NPAS2, CSNK1D, PER3, CRTC1, GSTP1, HERPUD1, PDE6B
Column: aging-13-203733-s002.xls-genesets-Unnamed_21
Caption: rhythm-related genes were retrieved from the Molecular Signatures Database (MSigDB, https://www.gsea-msigdb.org/gsea/msigdb/), as displayed in **Supplementary Table 1**

Genes (8): PTGDS, BTRC, CRY1, CSNK1E, HLA-DMA, PPARA, PER1, H2BC15
Column: aging-13-203733-s002.xls-genesets-Unnamed_22
Caption: rhythm-related genes were retrieved from the Molecular Signatures Database (MSigDB, https://www.gsea-msigdb.org/gsea/msigdb/), as displayed in **Supplementary Table 1**

Genes (7): RXRA, HSPA8, HERPUD1, CARTPT, CRY2, PER2, CUL1
Column: aging-13-203733-s002.xls-genesets-Unnamed_23
Caption: rhythm-related genes were retrieved from the Molecular Signatures Database (MSigDB, https://www.gsea-msigdb.org/gsea/msigdb/), as displayed in **Supplementary Table 1**

Genes (7): DBP, IDI1, CAVIN3, HLA-DMA, CSF2, SERPINE1, PER3
Column: aging-13-203733-s002.xls-genesets-Unnamed_24
Caption: rhythm-related genes were retrieved from the Molecular Signatures Database (MSigDB, https://www.gsea-msigdb.org/gsea/msigdb/), as displayed in **Supplementary Table 1**

Genes (7): HSPA8, CSNK1D, ELOVL3, CCAR2, PHLPP1, SMARCD3, KLF9
Column: aging-13-203733-s002.xls-genesets-Unnamed_25
Caption: rhythm-related genes were retrieved from the Molecular Signatures Database (MSigDB, https://www.gsea-msigdb.org/gsea/msigdb/), as displayed in **Supplementary Table 1**

Genes (6): TBL1X, CDK4, IDI1, EP300, CSNK1E, PML
Column: aging-13-203733-s002.xls-genesets-Unnamed_26
Caption: rhythm-related genes were retrieved from the Molecular Signatures Database (MSigDB, https://www.gsea-msigdb.org/gsea/msigdb/), as displayed in **Supplementary Table 1**

Genes (7): MYF6, PPP1CA, DRD2, KLF9, TBL1XR1, F7, CHRM1
Column: aging-13-203733-s002.xls-genesets-Unnamed_27
Caption: rhythm-related genes were retrieved from the Molecular Signatures Database (MSigDB, https://www.gsea-msigdb.org/gsea/msigdb/), as displayed in **Supplementary Table 1**

Genes (6): NCKAP1, TGS1, DRD3, PPP1CB, FBXL3, CHRNB2
Column: aging-13-203733-s002.xls-genesets-Unnamed_28
Caption: rhythm-related genes were retrieved from the Molecular Signatures Database (MSigDB, https://www.gsea-msigdb.org/gsea/msigdb/), as displayed in **Supplementary Table 1**

Genes (6): HDAC3, MYF6, PPP1CC, NCOA4, DRD4, CIART
Column: aging-13-203733-s002.xls-genesets-Unnamed_29
Caption: rhythm-related genes were retrieved from the Molecular Signatures Database (MSigDB, https://www.gsea-msigdb.org/gsea/msigdb/), as displayed in **Supplementary Table 1**

Genes (6): CIPC, HELZ2, EZH2, NCKAP1, NR1D2, RBM4
Column: aging-13-203733-s002.xls-genesets-Unnamed_30
Caption: rhythm-related genes were retrieved from the Molecular Signatures Database (MSigDB, https://www.gsea-msigdb.org/gsea/msigdb/), as displayed in **Supplementary Table 1**

Genes (6): HIF1A, FBXL12, NCOA4, CLDN4, RBM4B, PER1
Column: aging-13-203733-s002.xls-genesets-Unnamed_31
Caption: rhythm-related genes were retrieved from the Molecular Signatures Database (MSigDB, https://www.gsea-msigdb.org/gsea/msigdb/), as displayed in **Supplementary Table 1**

Genes (6): CLOCK, PER2, SIK1, KLF15, NR1D2, FBXL17
Column: aging-13-203733-s002.xls-genesets-Unnamed_32
Caption: rhythm-related genes were retrieved from the Molecular Signatures Database (MSigDB, https://www.gsea-msigdb.org/gsea/msigdb/), as displayed in **Supplementary Table 1**

Genes (5): PIGF, SOX14, CPT1A, MED1, PER2
Column: aging-13-203733-s002.xls-genesets-Unnamed_33
Caption: rhythm-related genes were retrieved from the Molecular Signatures Database (MSigDB, https://www.gsea-msigdb.org/gsea/msigdb/), as displayed in **Supplementary Table 1**

Genes (6): CREB1, PPP1R3C, MEF2C, TP53, PIGF, FBXL22
Column: aging-13-203733-s002.xls-genesets-Unnamed_34
Caption: rhythm-related genes were retrieved from the Molecular Signatures Database (MSigDB, https://www.gsea-msigdb.org/gsea/msigdb/), as displayed in **Supplementary Table 1**

Genes (6): PPP1R3C, MEF2D, PPP2CB, FBXL3, CREM, USP2
Column: aging-13-203733-s002.xls-genesets-Unnamed_35
Caption: rhythm-related genes were retrieved from the Molecular Signatures Database (MSigDB, https://www.gsea-msigdb.org/gsea/msigdb/), as displayed in **Supplementary Table 1**

Genes (5): NAMPT, FBXL6, PSMA4, PPP2CB, CRH
Column: aging-13-203733-s002.xls-genesets-Unnamed_36
Caption: rhythm-related genes were retrieved from the Molecular Signatures Database (MSigDB, https://www.gsea-msigdb.org/gsea/msigdb/), as displayed in **Supplementary Table 1**

Genes (5): PURA, CRTC1, NCOA1, PSMA4, FBXL8
Column: aging-13-203733-s002.xls-genesets-Unnamed_37
Caption: rhythm-related genes were retrieved from the Molecular Signatures Database (MSigDB, https://www.gsea-msigdb.org/gsea/msigdb/), as displayed in **Supplementary Table 1**

Genes (5): QKI, CRX, NCOA2, PURA, FBXW11
Column: aging-13-203733-s002.xls-genesets-Unnamed_38
Caption: rhythm-related genes were retrieved from the Molecular Signatures Database (MSigDB, https://www.gsea-msigdb.org/gsea/msigdb/), as displayed in **Supplementary Table 1**

Genes (5): QKI, RBPMS, FBXW7, NCOA6, CRY1
Column: aging-13-203733-s002.xls-genesets-Unnamed_39
Caption: rhythm-related genes were retrieved from the Molecular Signatures Database (MSigDB, https://www.gsea-msigdb.org/gsea/msigdb/), as displayed in **Supplementary Table 1**

Genes (5): RBPMS, NCOR1, GHRH, CRY2, SF3A3
Column: aging-13-203733-s002.xls-genesets-Unnamed_40
Caption: rhythm-related genes were retrieved from the Molecular Signatures Database (MSigDB, https://www.gsea-msigdb.org/gsea/msigdb/), as displayed in **Supplementary Table 1**

Genes (5): CSNK1D, SF3A3, STBD1, GHRHR, NFIL3
Column: aging-13-203733-s002.xls-genesets-Unnamed_41
Caption: rhythm-related genes were retrieved from the Molecular Signatures Database (MSigDB, https://www.gsea-msigdb.org/gsea/msigdb/), as displayed in **Supplementary Table 1**

Genes (5): STBD1, CSNK1E, GHRL, NOCT, SUMO1
Column: aging-13-203733-s002.xls-genesets-Unnamed_42
Caption: rhythm-related genes were retrieved from the Molecular Signatures Database (MSigDB, https://www.gsea-msigdb.org/gsea/msigdb/), as displayed in **Supplementary Table 1**

Genes (5): NPAS2, SUMO3, SUMO1, GNA11, CST3
Column: aging-13-203733-s002.xls-genesets-Unnamed_43
Caption: rhythm-related genes were retrieved from the Molecular Signatures Database (MSigDB, https://www.gsea-msigdb.org/gsea/msigdb/), as displayed in **Supplementary Table 1**

Genes (5): SUMO3, CUL1, TAB2, GNAQ, NR1D1
Column: aging-13-203733-s002.xls-genesets-Unnamed_44
Caption: rhythm-related genes were retrieved from the Molecular Signatures Database (MSigDB, https://www.gsea-msigdb.org/gsea/msigdb/), as displayed in **Supplementary Table 1**

Genes (5): DBP, TAB2, TOB1, GSK3B, NR3C1
Column: aging-13-203733-s002.xls-genesets-Unnamed_45
Caption: rhythm-related genes were retrieved from the Molecular Signatures Database (MSigDB, https://www.gsea-msigdb.org/gsea/msigdb/), as displayed in **Supplementary Table 1**

Genes (5): HCRTR2, NRIP1, TOB1, TUBB3, DDC
Column: aging-13-203733-s002.xls-genesets-Unnamed_46
Caption: rhythm-related genes were retrieved from the Molecular Signatures Database (MSigDB, https://www.gsea-msigdb.org/gsea/msigdb/), as displayed in **Supplementary Table 1**

Genes (5): PER1, DDX5, UCP3, HDAC3, TUBB3
Column: aging-13-203733-s002.xls-genesets-Unnamed_47
Caption: rhythm-related genes were retrieved from the Molecular Signatures Database (MSigDB, https://www.gsea-msigdb.org/gsea/msigdb/), as displayed in **Supplementary Table 1**

Genes (5): PER2, UGP2, HNF4A, UCP3, DHX9
Column: aging-13-203733-s002.xls-genesets-Unnamed_48
Caption: rhythm-related genes were retrieved from the Molecular Signatures Database (MSigDB, https://www.gsea-msigdb.org/gsea/msigdb/), as displayed in **Supplementary Table 1**

Genes (5): UGP2, HNRNPD, PPARA, VAPA, DRD1
Column: aging-13-203733-s002.xls-genesets-Unnamed_49
Caption: rhythm-related genes were retrieved from the Molecular Signatures Database (MSigDB, https://www.gsea-msigdb.org/gsea/msigdb/), as displayed in **Supplementary Table 1**

Genes (5): ID2, PPARGC1A, DRD2, ZFR, VAPA
Column: aging-13-203733-s002.xls-genesets-Unnamed_50
Caption: rhythm-related genes were retrieved from the Molecular Signatures Database (MSigDB, https://www.gsea-msigdb.org/gsea/msigdb/), as displayed in **Supplementary Table 1**

Genes (283): THRAP3, GSTM3, HDAC3, MAPK8, BTBD9, MAGEL2, CREB1, CSF2, CSNK1D, SMARCD3, NR2F6, SIRT1, EP300, PPARG, NTRK3, HOMER1, NCKAP1, TP53, G0S2, CLOCK, AHCY, HNRNPD, NAMPT, CDK1, HIF1A, AZIN1, LGR4, PDE6B, MED1, PROKR2, PSPC1, EGR1, GHRH, PIWIL2, HELZ2, HCRTR1, JUN, BTG1, NR1H3, CRH, VAPA, SERPINE1, DRD4, MEF2D, NAGLU, TNFRSF11A, TPH2, GHRL, MAPK10, PER2, CLDN5, HDAC1, PRF1, SF3A3, ADORA1, HCRTR2, ID2, AHR, ATOH7, AVP, EIF4G2, NCOA6, PPP1CB, PURA, GNAQ, KCNMA1, UBE3A, PPARA, CRY2, SREBF1, PER1, PRKAA1, KDM5A, KLF9, KDM2A, NCOA2, PROK2, CRTC3, NRIP1, BMAL1, IDI1, SUMO3, CCAR2, BMAL2, OPN5, HERPUD1, CST3, SUV39H2, CHRM1, TOP1, SIAH2, SIN3A, CRX, OGT, CIPC, UTS2, DHX9, NLGN1, GFPT1, DRD1, SIK1, MTOR, SRRD, PRMT5, PPP1CC, ID3, DNAJA1, ADIPOQ, MAGED1, USP2, F7, HLA-DMA, MTA1, SLC6A4, FBXW7, KCND2, HSPA8, NOCT, CIART, EZH2, HNF4A, GSTP1, HNF1B, HEBP1, GNA11, HS3ST2, CHD9, UBB, NCOA4, CUL1, ROCK2, ATF2, ADA, SLC9A3, TBL1XR1, USP7, FAS, SUMO1, LEP, QKI, NGFR, RORC, DDX5, MYF6, JUND, STBD1, FBXL6, OPN4, NMU, SOX14, DAZAP2, ATF5, CLDN4, MAPK9, SIX3, NONO, PER3, SFTPC, RAI1, PPP1CA, FBXL8, WDR5, ARNT2, GSK3B, ZFHX3, GHRHR, BHLHE41, UBA52, TH, KLF10, TARDBP, ARNT, SKP1, PPP2CB, SRD5A1, CRTC1, RORA, CBX3, ADCY1, CHRNB2, ID4, NPAS2, FBXL22, RBM4, KCNH7, NOS2, CHEK1, UGP2, DRD2, MTNR1A, HTR7, CRTC2, CREM, PTGDS, TGS1, SUV39H1, AGRP, SETX, CPT1A, CEBPB, OPRL1, PRKCG, PROX1, BHLHE40, PROK1, TPH1, SPSB4, PPARGC1A, TBL1X, TOP2A, FBXL17, CDK4, PTEN, PPP1R3C, DYRK1A, DDC, BTRC, CREBBP, RPS27A, SFPQ, PRKG2, PRKAA2, DBP, CSNK1E, MYBBP1A, HDAC2, GFRA1, PML, USP46, METTL3, NCOR1, NFIL3, ETV6, USP9X, FBXL3, TUBB3, NTRK1, CRY1, KMT2A, CARM1, RBPMS, NCOA1, MEF2C, ATR, MTNR1B, PIGF, NKX2-1, ELOVL3, MTTP, ERC2, KLF15, UTS2R, NR1D2, AANAT, STAR, NR3C1, UBC, IL6, ATG7, TIMELESS, ATF4, NR1D1, CAVIN3, FBXW11, UCP3, FBXL12, EGR3, OPN3, ZFR, HNRNPU, TYMS, PHLPP1, PRKDC, RXRA, TAB2, RORB, ADORA2A, RBM4B, PASD1, ADRB1, PSMA4, RELB, TOB1
Column: aging-13-203733-s004.xls-edgerOut_circadian-Supplementary_Table_3_122_circadian_genes_were_differentially-expressed_between_adjacent_normal_and_BCa_samples; aging-13-203733-s004.xls-edgerOut_circadian-Unnamed_1
Caption: further analysis, and 122 differentially-expressed genes (DEGs) between normal and BCa tissues were screened (**Supplementary Table 3**)

Paper: PMC8714136
